Gene lists read by software from the paper's tables and supplementary files (Rummagene). Names were converted to human gene symbols, whatever the organism studied; row order is not kept.

Genes (2030): A2ML1, A4GALT, AARD, ABCA1, ABCA10, ABCA12, ABCA3, ABCB9, ABCC2, ABCD1, ABHD8, ABLIM2, ABLIM3, ABR, ABTB1, ACAA2, ACBD7, ACE, ACER2, ACKR2, ACKR3, ACOX2, ACP5, ACSL1, ACSS3, ACTA2, ACTBL2, ACVRL1, ADA, ADAM12, ADAMTS12, ADAMTS16, ADAMTS20, ADAMTS5, ADAMTS6, ADAMTS7, ADAMTS9, ADAMTSL1, ADCY6, ADD2, ADD3, ADGRE1, ADGRE2, ADGRE5, ADGRF1, ADGRF3, ADGRF4, ADGRL1, ADGRL4, ADGRV1, ADH7, ADORA1, ADPRH, ADRA1D, AEBP1, AFDN, AGMO, AGPAT4, AHRR, AIM2, AJAP1, AJUBA, AK4, AK5, AK7, AK8, AKAP12, AKAP7, AKNAD1, AKR1B10, AKR1C1, AKR1C2, AKR1D1, AKT3, ALDH1A1, ALDH1L1, ALDH1L2, ALDH3A1, ALDH3B2, ALDH5A1, ALG1L2, ALOX5, ALPG, ALPK3, ALPL, ALPP, ALX1, AMOT, AMZ1, ANGPT1, ANGPTL2, ANGPTL4, ANK2, ANKFN1, ANKRD22, ANKRD34A, ANKRD44, ANKRD45, ANKRD6, ANO3, ANO5, ANO7, ANO8, ANOS1, ANPEP, ANXA10, ANXA6, ANXA9, AOAH, AOC1, AP5B1, APBA2, APBB1, APCDD1, APCDD1L, APEX1, APH1B, APLP1, APOBEC3D, APOBEC3G, APOBEC3H, APOC1, APOD, APOE, ARC, ARHGAP20, ARHGAP30, ARHGAP31, ARHGAP4, ARHGEF6, ARHGEF9, ARL11, ARL14EPL, ARL6IP5, ARL9, ARRB2, ARSD, ARSI, ASIC2, ASIC3, ASPHD1, ASRGL1, ASTN1, ASTN2, ATG9B, ATOSB, ATP13A1, ATP2B4, ATP6V0A4, ATP6V1B1, ATP8B2, ATP8B4, AUTS2, AVPR2, AZGP1, B3GALT2, B3GALT5, B3GNT7, B4GALNT2, B4GALNT4, B4GALT6, BACH2, BARX1, BARX2, BATF2, BBC3, BBOF1, BCAN, BCHE, BCL11A, BCL11B, BCL2L10, BCO2, BEST1, BEST3, BEX4, BHLHE40, BICC1, BIN1, BLACAT1, BMERB1, BMP3, BMP4, BMP6, BMP7, BMP8B, BNC2, BNIPL, BRSK1, BSPRY, BST1, BST2, BTBD19, C10orf67, C11orf91, C12orf56, C13orf46, C15orf62, C16orf54, C16orf86, C1QTNF2, C1orf74, C2CD4A, C3AR1, C3orf18, C3orf70, C4orf50, C5, C5orf46, C5orf63, C6orf15, C8orf48, C8orf88, CABP1, CACNA1A, CACNA2D1, CACNB4, CACNG4, CACNG6, CADM4, CALB1, CALB2, CALCOCO1, CALHM2, CALHM3, CALHM5, CAMK1G, CAMK4, CAMKK1, CAPN5, CAPS, CARD14, CARD6, CASP1, CASP9, CASTOR2, CATSPER1, CATSPERG, CATSPERT, CAV1, CCDC102B, CCDC136, CCDC141, CCDC181, CCDC184, CCDC28B, CCDC3, CCDC33, CCDC34, CCDC68, CCDC69, CCDC81, CCDC85A, CCDC88B, CCL2, CCL3L3, CCN3, CCN6, CCNB3, CCRL2, CD163L1, CD180, CD22, CD274, CD300C, CD302, CD33, CD40, CD5, CD52, CD55, CD74, CD96, CDH12, CDH19, CDH23, CDH24, CDH26, CDH8, CDIP1, CDKL5, CDKN1A, CDKN2A, CDKN2B, CDKN3, CDYL2, CEACAM1, CEACAM19, CEACAM5, CEACAM6, CEBPA, CEP112, CERCAM, CERKL, CERS3, CERS4, CFAP20DC, CFAP210, CFAP300, CFAP54, CFAP57, CFI, CFLAR, CGAS, CGB8, CGN, CGREF1, CHCHD10, CHD9NB, CHP2, CHRM3, CHRNA7, CHST1, CHST10, CHST2, CHST6, CHSY3, CIB2, CIITA, CITED2, CLCA2, CLCF1, CLDN3, CLDN4, CLDN8, CLIC5, CLIP4, CLMP, CLTRN, CLXN, CMBL, CMPK2, CNKSR2, CNR1, CNTLN, CNTN3, CNTN4, COCH, COL13A1, COL18A1, COL1A1, COL5A1, COL5A2, COL5A3, COL6A1, COL6A2, COL6A3, COL6A6, COL8A1, CORO2B, COX6B2, COX7B2, COXFA4L3, CPA6, CPE, CPEB4, CPED1, CPM, CPNE4, CPNE7, CPPED1, CRACR2A, CRCT1, CREB5, CREBRF, CRELD1, CRIP2, CRISPLD1, CRISPLD2, CRPPA, CRYBG2, CSAG1, CSAG2, CSAG3, CSF1R, CSF2, CSF2RA, CSMD1, CSPG4, CSRNP1, CST2, CST6, CT45A1, CT45A10, CT45A5, CT55, CT83, CTH, CTHRC1, CTSF, CTSH, CTSK, CTSS, CTSV, CUTC, CXCL5, CXCL6, CXCL8, CXXC5, CYB5R2, CYFIP2, CYGB, CYP1A1, CYP1B1, CYP24A1, CYP27A1, CYP2A13, CYP2B6, CYP2J2, CYP2S1, CYP2U1, CYP4B1, CYP4F11, CYP4F2, CYP4X1, CYRIA, CYTH4, DAAM2, DAB2, DAB2IP, DAGLA, DAPK1, DAPK2, DBN1, DBNDD1, DCAF8L2, DCBLD2, DCP1B, DCUN1D3, DDAH2, DDIT4L, DDO, DDR2, DDTL, DGKG, DHDH, DIAPH2, DIP2C, DIRAS1, DISC1, DKK3, DLG4, DLK2, DLL1, DLL3, DLL4, DLX3, DLX5, DMBT1, DNAH10, DNAH2, DNAH3, DNAI3, DNAJC22, DNASE1L1, DNER, DNM3, DOCK2, DOCK8, DPP6, DPYSL5, DRC9, DRD2, DRP2, DSC2, DTNA, DTX1, DUSP4, DUSP5, DUSP8, DYNC1I1, DYNLT2B, DYNLT3, DZIP1, EBF3, ECM2, EDA2R, EDAR, EDARADD, EDIL3, EDNRB, EFCAB6, EFEMP2, EFHB, EFR3B, EFS, EGF, EGFLAM, EGLN3, EGR3, EGR4, EHD3, ELAPOR2, ELF3, ELFN2, ELK3, ELMO1, ELOVL4, EMILIN1, EMILIN2, EML1, EMP1, EMP3, EN1, EN2, ENG, ENO2, ENPEP, ENPP4, ENPP5, ENTPD2, ENTPD8, EOGT, EPDR1, EPHA2, EPHA3, EPHA5, EPHA7, EPHB1, EPHB6, EPHX3, EPHX4, EPOR, EPPIN, EPPIN-WFDC6, EPPK1, EPS8L1, EPSTI1, ERBB3, ERG, ERMN, ERN2, ERRFI1, ESAM, ESM1, ESPN, ESX1, ETV1, EVA1B, EVA1C, EVL, EXOC3L4, EXOSC8, EXTL1, EYA1, EYA2, EYA4, F2RL2, F5, FA2H, FAAH, FABP4, FABP6, FAM114A1, FAM124A, FAM131B, FAM133A, FAM171A1, FAM178B, FAM184B, FAM20C, FAM25A, FAM78A, FAM78B, FAM86B1, FAM90A1, FAP, FAR2, FARP1, FAT3, FAXC, FBN1, FBP1, FBXO10, FBXO2, FBXO6, FCGBP, FCGR2A, FCHSD1, FCRL5, FCRLA, FCRLB, FER1L6, FEZ1, FFAR4, FGF13, FGF5, FGFR1, FGFR3, FGFRL1, FHL1, FHOD3, FIBCD1, FKBP10, FLG, FLNB, FLRT2, FMN1, FMNL1, FMNL3, FN1, FNDC4, FOCAD, FOXA2, FOXC2, FOXF1, FOXL2, FOXN1, FOXO4, FOXR2, FRAS1, FREM2, FRMD3, FRMPD3, FSD1, FSIP1, FSTL5, FTCDNL1, FUCA2, FUT3, FUT9, FXYD5, FYB1, FYN, FZD10, GABRB3, GABRE, GABRG2, GABRP, GAL, GALC, GALNT13, GALNT14, GALNT5, GASK1B, GAST, GATA4, GATD3, GBP2, GCAT, GCNT2, GCNT3, GCNT4, GDA, GDF6, GDNF, GDPD3, GDPD5, GEM, GEMIN2, GFI1, GFPT2, GGN, GGT6, GGT7, GHDC, GIMAP6, GIPC2, GIPR, GJA1, GJA3, GJB1, GJB6, GKN2, GLI2, GLIPR1, GLIPR2, GLIS3, GLMP, GLYATL2, GMIP, GMPR, GNB4, GNE, GNG11, GNG2, GNGT1, GNGT2, GOLGA7B, GOLT1A, GPAT3, GPC6, GPNMB, GPR137B, GPR15, GPR158, GPR15LG, GPR160, GPR37, GPR37L1, GPR78, GPRC5A, GPRC5D, GPSM1, GPSM3, GPX2, GPX3, GPX7, GRAMD1B, GRAMD2A, GREB1, GREM1, GRHL1, GRHL2, GRHL3, GRIA2, GRIN2A, GRIP2, GRK5, GRTP1, GSDMA, GSN, GSTM1, GTSF1, GUCY1A1, GXYLT2, GYPC, H2AC21, H2AC4, H3C12, H3C8, H4C1, H4C3, HAP1, HAPLN3, HAS2, HBE1, HBEGF, HECTD2, HECW1, HELZ2, HENMT1, HERC6, HES7, HID1, HIPK2, HLA-DMA, HLA-DMB, HLA-DPA1, HLA-DPB1, HLA-DQB2, HLA-DRA, HLA-DRB1, HLA-DRB5, HLX, HMCN1, HMGA2, HNMT, HOPX, HOXB13, HOXB2, HOXB3, HOXB5, HOXB6, HOXB8, HOXB9, HOXD11, HOXD13, HOXD8, HPCAL1, HPGD, HRCT1, HRH2, HRNR, HS3ST1, HS3ST2, HS3ST3A1, HS3ST4, HS6ST2, HSD11B1, HSD11B1L, HSD11B2, HSD17B11, HSD17B3, HSD3B1, HSF2BP, HSH2D, HSPA12A, HSPB3, HSPB8, HSPG2, HTR1D, HTRA3, ICA1, ID4, IDUA, IER2, IFFO1, IFI6, IFNK, IFNLR1, IFT88, IGF2, IGF2BP1, IGFBP4, IGFBP5, IGFL1, IGFN1, IGSF1, IL12RB1, IL13RA2, IL17RC, IL17RD, IL1B, IL1R1, IL1R2, IL1RAPL1, IL1RAPL2, IL20RB, IL22RA1, IL24, IL2RG, IL31RA, IL32, IL33, IL37, IL40, ILDR2, INA, INHBB, INPP4A, INPP5D, INPP5J, INSIG1, INSR, INSYN2B, IQCN, IRAG1, IRAK1BP1, IRAK2, IRF8, IRS1, IRX1, IRX4, ISG20, ISLR, ISM1, ITGA11, ITGA2, ITGA4, ITGA5, ITGAL, ITGAX, ITGB2, ITGB7, ITGB8, ITM2C, ITPKC, ITPRID1, ITPRIPL1, IVL, JAG2, JAK3, JAKMIP2, JAM3, JAZF1, JDP2, KALRN, KAZALD1, KBTBD11, KCNH2, KCNH3, KCNH8, KCNJ12, KCNK2, KCNK9, KCNN4, KCNQ3, KCTD8, KIAA0319, KIAA1549, KIAA1549L, KIF12, KIF13B, KIF1A, KIF21B, KIF26A, KIF3C, KIF5A, KIF5C, KIF6, KITLG, KLF11, KLF14, KLF2, KLF4, KLF9, KLHDC7A, KLHDC7B, KLHDC8B, KLHL13, KLHL29, KLHL30, KLHL31, KLHL9, KLK13, KLK6, KLK7, KPNA7, KREMEN1, KRT1, KRT15, KRT16, KRT3, KRT34, KRT4, KRT5, KRT6B, KRT77, KRT80, KRT83, KRTAP2-3, KYNU, L1CAM, LAMA1, LAMA3, LAMA4, LANCL3, LARGE2, LAT2, LCA5L, LCE1E, LCN2, LCP1, LCTL, LDHAL6B, LDHC, LDLR, LEF1, LEMD1, LFNG, LGALS1, LGALS7, LGALS7B, LHX1, LIAT1, LIF, LIMCH1, LIN28B, LINGO2, LIPC, LIPH, LIPM, LIX1L, LMCD1, LMO2, LMO3, LMO7, LMOD1, LMOD3, LMX1B, LOC102724560, LOC122539214, LONRF3, LOX, LOXL1, LOXL4, LPAR1, LPIN1, LPIN2, LPL, LPXN, LRAT, LRATD2, LRCH2, LRFN1, LRMDA, LRP1, LRRC17, LRRC2, LRRC4, LRRC61, LRRC7, LRRC75B, LRRK2, LTBP3, LTF, LUM, LURAP1L, LUZP2, LY6G6C, LY96, LYL1, LYNX1, LYPD1, LYPD2, LYPD6, LYPD6B, LYPD8, LYRM1, LYST, LYZ, MACF1, MAF, MAFA, MAGEA1, MAGEA10, MAGEA11, MAGEA12, MAGEA2, MAGEA2B, MAGEA3, MAGEA4, MAGEA6, MAGEB2, MAGEB6, MAGEC1, MAGEC2, MAGI1, MAGI2, MAL, MAML3, MAMLD1, MANSC1, MAP10, MAP1B, MAP1LC3A, MAP1S, MAP3K7CL, MAP4K2, MAP9, MAPK12, MAPRE3, MARCHF4, MAST3, MAST4, MATN2, MC3R, MCAM, MCF2L, MCF2L2, MCOLN2, MCOLN3, MCTP1, MDGA1, MDGA2, MDK, MDM2, ME3, MEGF10, MEIS3, MELTF, MEOX2, METTL27, MFAP2, MFGE8, MGAM2, MGARP, MGLL, MGP, MGST1, MIA, MICAL1, MICU3, MINDY1, MIPEP, MISP3, MKRN2OS, MLLT11, MLLT3, MLPH, MMP1, MMP10, MMP13, MMP15, MMP16, MMP19, MMP24, MMP24OS, MMP7, MNS1, MOSMO, MPDZ, MPIG6B, MPP1, MPPED1, MPPED2, MPV17L, MPZ, MRAS, MRGPRX3, MS4A15, MSMO1, MSX1, MT1X, MTARC1, MTARC2, MTMR8, MTURN, MTUS2, MUC1, MUC15, MUC16, MUC19, MUC2, MUC4, MUC5B, MVP, MX1, MX2, MXRA5, MXRA8, MYADM, MYBL1, MYC, MYCL, MYCN, MYEF2, MYEOV, MYH1, MYH13, MYH15, MYH2, MYH4, MYH8, MYL9, MYO15B, MYO18B, MYO7A, MYO7B, MYOCD, MYOM3, MYPN, NAA11, NAA80, NAALADL2, NACAD, NALF2, NANOS1, NBPF6, NCAM1, NCAM2, NCF2, NCKAP5, NCKAP5L, NDN, NDRG1, NDRG4, NEB, NEBL, NECAB1, NECTIN2, NECTIN4, NEFM, NEGR1, NEK10, NEK11, NEK3, NELL2, NEURL1B, NFATC2, NFE2, NGEF, NGF, NHERF2, NICOL1, NID2, NKX2-4, NKX2-5, NKX6-1, NLGN4X, NLRP10, NLRP11, NLRP3, NLRP5, NLRP7, NME4, NMNAT2, NNMT, NOG, NOL4L, NOS1, NOS3, NOX3, NPAS2, NPFFR1, NPFFR2, NPNT, NPPB, NPY4R, NR0B1, NR1D1, NR3C2, NR4A1, NR5A2, NRARP, NREP, NRG1, NRG2, NRG4, NRGN, NRIP3, NRN1, NRROS, NRXN3, NT5DC4, NT5E, NTF3, NTM, NTNG1, NTSR1, NUAK2, NUDT17, NWD1, NXN, NYAP1, NYNRIN, OAF, OCEL1, OCLN, OLFM4, OLR1, OR10H1, OR2W3, OR4C6, OR51B4, OR51B5, OR8G3, OR8G5, OR9I1, OR9Q1, OSBPL6, OSGEP, OTOGL, OTUB2, OTUD1, OTULINL, OVOL1, OXGR1, OXTR, P2RY1, P2RY6, P3H3, P3H4, PACSIN1, PADI1, PAG1, PAGE2, PAGE5, PALM, PALMD, PAM, PAQR5, PAQR9, PARD6G, PARM1, PARP3, PARVB, PAX3, PAX8, PBXIP1, PCBP4, PCDH1, PCDH10, PCDH12, PCDH17, PCDH7, PCDHA1, PCDHA10, PCDHA11, PCDHA12, PCDHA13, PCDHA2, PCDHA3, PCDHA4, PCDHA5, PCDHA6, PCDHA7, PCDHA8, PCDHA9, PCDHAC1, PCDHAC2, PCDHB10, PCDHB11, PCDHB13, PCDHB14, PCDHB16, PCDHB2, PCDHB4, PCDHB5, PCDHB6, PCDHB7, PCDHB8, PCDHB9, PCDHGA1, PCDHGA10, PCDHGA2, PCDHGA4, PCDHGA7, PCDHGA9, PCDHGB1, PCDHGC3, PCOLCE, PCOLCE2, PCSK5, PDCD1LG2, PDE11A, PDE1C, PDE2A, PDE4A, PDE4C, PDE6B, PDK4, PDLIM3, PDLIM7, PDZD7, PERM1, PFN2, PGBD5, PGPEP1, PHGR1, PHLDB3, PI15, PI3, PID1, PIGR, PIK3AP1, PIK3C2G, PIM1, PINK1, PIWIL1, PIWIL2, PKD1L2, PKIB, PLA2G2A, PLA2G2F, PLA2G3, PLA2G4F, PLA2G7, PLAAT3, PLAC9, PLAG1, PLAGL1, PLAT, PLAU, PLAUR, PLBD1, PLCB1, PLCB4, PLCXD3, PLEKHA6, PLEKHB1, PLEKHG1, PLEKHG2, PLEKHG4, PLEKHM3, PLEKHN1, PLIN2, PLIN3, PLIN4, PLK3, PLOD3, PLPP4, PLPP7, PLPPR2, PLXDC2, PLXNB3, PLXND1, PMP22, PNLIPRP3, PNMA2, PNMA8A, PODXL2, POLD4, POLE2, POMGNT2, POMZP3, POPDC1, POPDC3, POU2F3, PPFIBP2, PPIL6, PPM1K, PPP1R1B, PPP1R1C, PPP1R3E, PPP1R9A, PPP2R2B, PPP2R2C, PPP2R5B, PPP4R3C, PRAME, PRB1, PRB2, PRDM1, PRDM5, PRELP, PRICKLE2, PRKAA2, PRKAR2B, PRKCD, PRKCQ, PRKD1, PRLR, PROS1, PROX1, PRR15L, PRR5L, PRRT3, PRRT4, PRSS12, PRSS36, PRSS8, PRTG, PRXL2A, PSAPL1, PSCA, PSD3, PSG4, PSG5, PSORS1C1, PTAFR, PTCHD4, PTGER1, PTGER2, PTGFR, PTGS1, PTGS2, PTHLH, PTK7, PTN, PTPN22, PTPRE, PTPRG, PTPRH, PTPRZ1, PTX3, PXDN, PYGO1, PYROXD2, QPCT, QRFPR, QSOX1, RAB11FIP1, RAB17, RAB20, RAB3B, RAB42, RAB43, RAB4B, RAB6B, RABGEF1, RAD51B, RAET1L, RAG1, RALGPS2, RAMP1, RANBP17, RAPGEF2, RAPGEF4, RAPGEFL1, RASA1, RASA3, RASAL1, RASGRF2, RASGRP3, RASIP1, RASSF3, RASSF4, RASSF8, RASSF9, RBKS, RBP3, REEP2, RELN, RERG, RFLNB, RFX5, RGCC, RGL1, RGL3, RGMA, RGS17, RGS2, RGS4, RGS7, RGS9, RHCE, RHOB, RHOBTB3, RHOF, RHOJ, RHPN1, RIBC2, RIMBP3, RIMKLA, RIMS3, RINL, RIPOR2, RND1, RNF152, RNF157, RNF182, RNF224, ROBO3, ROBO4, RORA, RORB, RP1, RPE65, RPS27L, RPS28, RPS6KA2, RPS6KA6, RPS6KL1, RRAGD, RRM2B, RSAD2, RTL3, RTL8B, RTN4RL1, RTN4RL2, RUNDC3A, RUNX3, RUSC2, RYR2, S100A4, S100A5, S100A6, S100A7, S100A8, S100A9, S100P, S1PR4, SAA1, SACK1E, SACK1F, SAGE1, SALL1, SAMD5, SAMD9, SAMD9L, SATB1, SATB2, SAXO3, SBSN, SCAMP5, SCARA5, SCART1, SCEL, SCG2, SCG5, SCGB1A1, SCN1B, SCN2A, SCN5A, SCNN1B, SCNN1D, SCNN1G, SCUBE3, SDC4, SDCBP2, SEC14L4, SELENOM, SELL, SEMA3A, SEMA3B, SEMA3D, SEMA3E, SEMA4F, SEMA5A, SEMA6B, SEMA7A, SEPTIN14, SEPTIN3, SERPINA1, SERPINA5, SERPINB1, SERPINB12, SERPINB13, SERPINB2, SERPINB3, SERPINB4, SERPIND1, SERPINE2, SERPINF2, SESN3, SEZ6L2, SFRP1, SH2B2, SH2B3, SH2D1B, SH3BGRL3, SH3GL2, SH3KBP1, SHANK1, SHC4, SHF, SHISA2, SHISA4, SHOX2, SHROOM1, SHROOM4, SIK1, SLAMF7, SLAMF9, SLC11A1, SLC13A5, SLC14A1, SLC16A14, SLC16A4, SLC16A8, SLC16A9, SLC17A9, SLC1A1, SLC1A3, SLC1A6, SLC25A29, SLC25A42, SLC25A45, SLC26A11, SLC26A7, SLC26A9, SLC27A1, SLC27A2, SLC2A10, SLC2A12, SLC2A3, SLC2A8, SLC35F3, SLC35G2, SLC38A5, SLC39A2, SLC39A8, SLC41A2, SLC44A2, SLC44A4, SLC44A5, SLC45A3, SLC46A3, SLC47A1, SLC47A2, SLC49A3, SLC5A1, SLC6A11, SLC6A2, SLC6A20, SLC7A7, SLC7A8, SLC9A2, SLCO2A1, SLCO4A1, SLCO4C1, SLITRK1, SLITRK6, SLPI, SLX9, SMAD6, SMIM22, SMO, SMOC1, SMOC2, SMPD1, SMPDL3A, SNAI1, SNAI2, SNCB, SNN, SNPH, SNTB1, SNX10, SNX21, SOCS3, SOD3, SOHLH2, SORBS2, SORT1, SOST, SOWAHA, SOX5, SP140, SP5, SPANXA2, SPANXB1, SPANXC, SPARC, SPATA17, SPATA18, SPATA31C2, SPATA6, SPATA9, SPESP1, SPINK1, SPINK6, SPINK7, SPP1, SPRED3, SPRR1B, SPRR2A, SPRR2D, SPRR2F, SPRY1, SPRY2, SPSB4, SPTBN5, SPTSSB, SRGN, SRPX, SRPX2, SSBP2, SSC5D, SSPN, SSTR1, SSUH2, SSX1, ST3GAL4, ST6GALNAC1, ST8SIA1, ST8SIA4, STAC, STARD4, STARD8, STAT5A, STBD1, STC1, STEAP1B, STING1, STK31, STK32A, STK32B, STMN3, STOM, STON1, STOX1, STRA6, STX1B, STXBP1, STYK1, SUCLA2, SUGCT, SULF1, SULT1E1, SULT2B1, SUSD4, SUSD5, SVEP1, SYBU, SYNC, SYNDIG1, SYNE1, SYNE2, SYNE3, SYNGR3, SYNPO2L, SYT1, SYT11, SYT12, SYT14, SYT15B, SYT16, SYT5, SYT8, SYTL2, SYTL4, SYTL5, TAB3, TAC1, TAGAP, TAGLN3, TAS1R3, TBC1D1, TBKBP1, TBL1X, TBX10, TBX2, TBX20, TBXA2R, TBXAS1, TCAF2, TCF7, TCF7L1, TCN1, TCN2, TDRD5, TDRD6, TDRD9, TDRKH, TEC, TECPR1, TENM1, TENM2, TEX30, TFEB, TFPI, TFPI2, TGFA, TGFB2, TGFBR3, TGM1, TGM2, TGM5, THEMIS2, THNSL2, THSD7A, TIAM2, TICAM1, TIMP1, TIMP2, TIMP3, TLE2, TLL1, TLN2, TLR1, TLR2, TLR4, TLR6, TM4SF18, TM4SF19, TM4SF5, TM7SF3, TMC4, TMC7, TMCC3, TMEM130, TMEM132A, TMEM154, TMEM156, TMEM163, TMEM169, TMEM170B, TMEM221, TMEM229B, TMEM25, TMEM255A, TMEM270, TMEM45A, TMEM52B, TMEM79, TMEM86A, TMEM92, TMPRSS13, TMPRSS3, TMPRSS5, TMT1A, TMT1B, TMTC1, TNFRSF10C, TNFRSF10D, TNFRSF11B, TNFRSF13C, TNFRSF1B, TNFRSF8, TNFRSF9, TNFSF10, TNFSF15, TNFSF18, TNFSF8, TNS2, TNS3, TOP2A, TOX, TP53, TP53I11, TP53I3, TP53INP1, TP53INP2, TP63, TPK1, TPM2, TPRG1, TRABD2A, TRAF3IP3, TRAM1L1, TRANK1, TREML2, TRHDE, TRIB2, TRIM58, TRMT9B, TRPC1, TRPC4, TRPM2, TRPM4, TRPM6, TRPS1, TRPV2, TRPV3, TRPV4, TRPV6, TSC22D3, TSHZ3, TSPAN10, TSPAN12, TSPAN18, TSPAN2, TSPAN8, TTC39A, TTC7B, TTLL7, TTYH1, TTYH2, TUBA1A, TUSC1, TXK, TYRP1, UBXN10, UGT1A1, UGT1A6, UGT8, ULBP1, ULK1, UNC13A, UNC13B, UNC5A, UNC5B, UNC5D, UQCC2, USH1G, USP2, USP44, VAMP5, VASN, VAV3, VAX2, VCAN, VCX, VCX2, VCX3A, VCX3B, VGLL3, VILL, VIM, VIPR1, VNN1, VNN2, VSNL1, VSTM5, VTCN1, VWA2, VWA5A, VWA5B2, VWA7, WAS, WDFY4, WDR17, WDR45, WDR72, WFDC12, WFDC2, WFDC3, WFDC6, WFS1, WIPF1, WIPI1, WNK4, WNT10A, WNT4, WNT5A, WNT5B, WNT6, WNT7B, WNT9A, WT1, XAGE1B, XCL1, XG, XIRP2, XKR6, XRCC3, XYLT1, YIF1B, YPEL2, YPEL3, YPEL5, ZBTB20, ZBTB47, ZBTB7C, ZC4H2, ZCCHC24, ZCWPW1, ZEB1, ZFHX4, ZFP28, ZFP36, ZFP42, ZFP57, ZFP82, ZFP92, ZIC1, ZIK1, ZMAT3, ZMYND8, ZNF185, ZNF211, ZNF233, ZNF254, ZNF256, ZNF257, ZNF280A, ZNF300, ZNF320, ZNF329, ZNF334, ZNF347, ZNF396, ZNF43, ZNF430, ZNF461, ZNF469, ZNF470, ZNF487, ZNF488, ZNF492, ZNF493, ZNF518B, ZNF556, ZNF560, ZNF572, ZNF608, ZNF615, ZNF616, ZNF626, ZNF66, ZNF677, ZNF69, ZNF704, ZNF726, ZNF737, ZNF772, ZNF804A, ZNF827, ZNF844, ZNF85, ZNF878, ZNF880, ZNF883, ZNF93, ZNF98, ZSWIM4, ZYG11A
Column: cd-23-0389_supplementary_table_2_suppst2.xlsx-DeSeq2_NonSwitched_vs_Switched-GeneID
Caption: RNA-seq and GSEA results in switched vs non-switched keratinocytes  Click here for additional data file

Paper: PMC10551668 (part 3 of 4)
